Source: Rummagene, which extracts columns of genes from supplementary tables. Genes are given as human symbols even where the study used another organism, and not in the table's order.

Genes (11): FGF1, FGF22, FGF3, FGF20, FGF7, FGF16, FGF6, FGF8, FGF17, FGF2, FGF10
Column: peerj-03-1060.pdf-1-Unnamed_0

Paper: PMC4485707
